Paper: PMC6461700
Source: Rummagene, which extracts columns of genes from supplementary tables. Genes are given as human symbols even where the study used another organism, and not in the table's order.

Column: 41598_2019_Article_42436.nxml--Measurement
Caption: proportional regression, including a term for changes in effect over time (see methods, Table **3**)  Multivariate Cox regression analysis between individual proteins and deathCRPS100A8S100A9LCP1LBPVWFΒ2MAGTLRG1SERPINA3PON1SERPIND1GCSFIL8IL15IP10TNFALeptinTotal protein
Genes (15): AGT CRP CSF3 CXCL8 IL15 LBP LCP1 LRG1 PON1 S100A8 S100A9 SERPINA3 SERPIND1 TNF VWF
